Paper: PMC11844161
Source: Rummagene, which extracts columns of genes from supplementary tables. Genes are given as human symbols even where the study used another organism, and not in the table's order.

Column: 12967_2024_Article_6024.nxml--PRIMER
Genes (5): FAS HPRT1 IL6 PDK1 SLC2A1

Column: 12967_2024_6024_MOESM13_ESM.xlsx-SUPPL_T7_2_ELEVATED_ALL-Unnamed_7
Genes (60): AGFG2 ALB ALDH4A1 AP3B1 AZGP1 CALR CCT3 CCT4 CMPK1 COL12A1 COL1A1 CP CPQ EEF1D EIF2S3 ETF1 FLNA FN1 GORASP2 GSR H2AX H2BC11 HADH HBA1 HNRNPR HNRNPU HNRNPUL1 HSPG2 KHSRP MDH1 MYO18B PDAP1 PHB2 PLP2 RALY RPL18 RPL27A RPL29 RPL4 RPL6 RPL7 RPLP2 RPS3A RPS8 RPSA S100A11 SCGB1D2 SNX1 SPP1 SRSF10 SRSF2 SRSF3 SUCLG1 TAF15 TF THOC1 TUBB UBE2V1 VIL1 YWHAZ

Column: 12967_2024_6024_MOESM13_ESM.xlsx-SUPPL_T7_2_ELEVATED_ALL-Unnamed_10
Genes (5): ALDH4A1 AP3B1 CP PHB2 TAF15

Column: 12967_2024_6024_MOESM13_ESM.xlsx-SUPPL_T7_3_DIMINISHED_ALL-Unnamed_8
Genes (40): ADH5 ADRM1 AHSG ALDH18A1 ANP32A ASS1 C3 CAND1 CD151 CES1 CLU CPNE1 DHRS2 FARSB FGA HBA1 HBB HNRNPD HNRNPF HSPA1A HSPA1B ILF3 KARS1 LAP3 LRPPRC MIF MYBBP1A NNMT PCBP1 PTCD3 RAB14 RPS2 SDHA SEPTIN7 SEPTIN9 SERPINA1 TALDO1 TARS1 UBA1 YES1

Column: 12967_2024_6024_MOESM13_ESM.xlsx-SUPPL_T7_3_DIMINISHED_ALL-Unnamed_11
Genes (6): CES1 EDF1 MIF PCBP1 RPS2 YES1

Column: 12967_2024_6024_MOESM13_ESM.xlsx-SUPPL_T7_4_SPECTRAL_COUNT-Unnamed_2
Genes (116): ACADVL ACAT1 ACSL1 ACTB ACTC1 ACTR1A ADH1B AKR1C1 AKR1C2 AKR1C3 AKR7A3 ALDH1A1 ALDH1L1 ALDH3A1 ALDH9A1 ALDOA AOX1 APOA1 APOA2 ASS1 ATP5F1B AZGP1 B2M BPIFA1 BPIFB1 C1S C3 CBR1 CCT2 CES1 CFL1 CLTC CLU COL18A1 COL4A2 DEFA3 DMBT1 DPP4 DPYSL2 EEF2 ENO1 ENO2 ENO3 FASN FGA FGB FN1 G6PD GAPDH GSTA3 GSTP1 H1-2 H1-4 H4C1 HBA1 HBB HSP90AB1 HSPA1A HSPA5 HSPA8 HSPG2 IDH1 JCHAIN KRAS KRT18 KRT6A KRT6C KRT8 LCN15 LGALS1 LMNA LTF LYZ MAB21L1 MAT1A MFGE8 MSMB MTHFD1 MUC7 NAMPT NNMT NUCLEOLIN PCK2 PFN1 PGD PGK1 PIGR PIP PKM PLEC PRDX6 RPL12 RPL27 RPL6 RPSA S100A8 S100A9 SELENBP1 SERPINA1 SERPINH1 SLPI SND1 SPATA18 STATH TGFBI TPI1 TST TTR TUBB TUBB4B UBA1 UBB UGDH VCP VTN ZG16B

Column: 12967_2024_6024_MOESM14_ESM.xlsx-García_et_a_2023-Unnamed_2
Genes (60): ACKR1 ADAMTS2 AFM AGTR1 CAV1 CD36 CD40 CD68 CXCL10 CXCR4 DKK1 DLL1 DLL3 DLL4 FABP4 FASN FGFR1 FNDC5 FTCD FZD7 GPNMB ICAM2 IL13RA1 IL27RA ITGA1 ITGB1 JAG1 JAG2 LRG1 LRP6 NOTCH1 NOTCH2 PDGFRA PDGFRB PIGR RSPO3 SCARB1 SGMS1 SLC27A5 SLC2A1 SLC2A2 SLC2A4 SLC2A5 SPHK1 STK16 TGFB1 TGFB2 TGFBR1 TGFBR2 TGFBR3 TLR2 TLR4 TM4SF5 TM6SF2 TNFSF10 TREM2 WNT1 WNT11 WNT2 WNT4

Column: 12967_2024_6024_MOESM15_ESM.xlsx-RAW_FIG_1B-Unnamed_0
Genes (20): CCL2 CCL25 CCL5 CSF1 CSF3 CXCL11 CXCL13 IFNG IL10 IL13 IL17A IL2 IL3 IL4 IL6 IL9 MIF TIMP1 TIMP2 TNFSF8
